Source: Rummagene, which extracts columns of genes from supplementary tables. Genes are given as human symbols even where the study used another organism, and not in the table's order.

Genes (361): ZBTB20, FOXQ1, EMSY, BLTP3B, KATNAL1, LIPJ, LTBP2, AKAP6, MX1, DDHD1, C21orf140, HSPH1, NMNAT2, JAG2, NR3C1, MANBA, FGF10, SEC23A, TP73, TMEM171, CDH23, CPLANE1, MAST2, TNIP1, FBN1, DNM3, NLRP12, DGKQ, CCDC13, TMEM175, AZIN2, SLC9B1, BNC2, ADAMTSL1, ADAMTS4, TMCC3, SLC25A13, PAX3, MEST, KCNH5, CDH3, SLC13A2, YWHAQ, RIN2, FSTL1, PLSCR4, CEP78, GAB2, UNC13B, NETO2, TMPRSS2, RNF213, ACVR2A, HES6, NTN1, FAIM2, ZMYM2, IGFBP5, EFNB3, ZNF469, TMPRSS4, NDUFS2, NUMBL, VPS13A, FAM3B, FCGBP, IFT20, SLF2, PRKD1, NIPBL, NUDT14, PRICKLE1, FBL, ZRANB1, SUFU, ALX4, SBF2, PEX12, SPATA3, ZNF654, GBGT1, PIEZO1, LMNTD1, CDH1, IRF1, AP2B1, FCER1G, DYRK1B, LIMA1, CFAP126, TCHH, ZMIZ1, TNFAIP1, ZNF300, GNA14, WDFY3, PACS2, SAMD3, PIK3R5, CEACAM20, GJB6, HTR6, COG5, GNE, NFKB1, RSPH9, TNFSF4, CLEC16A, KCNE1, PLPPR1, ZSWIM2, TRIM62, CNOT12, PPP2R5B, ASIP, HNRNPA0, EXT2, SLC23A1, PIK3R1, RAB22A, ACOD1, MRPS18A, GNAQ, TAX1BP1, CEACAM16, TRIP13, SP2, NCOA3, DIP2B, KLHL3, SMAD2, PRKCE, RNF215, PSMC4, SWAP70, CISD2, CERS5, CD93, UBE2K, CEP63, TMEM135, CNTN3, CTTNBP2, STX18, SLC26A3, NLRP6, RYK, NARS2, NOX5, CEBPA, TP63, VPS35L, NANP, UBXN2A, ZBTB18, GPR132, VTN, MYCBP2, DCN, CRISP1, RPTN, BCL2, GLT1D1, EPS8, LRRC57, LNX1, TPM2, ZFAT, TMEM89, CA9, HIGD1A, MATN4, DENND4B, RNF166, AZIN1, CRYBB3, SEBOX, ZNF106, PAQR5, BCAP29, TMX4, FBXO22, RORA, TRHDE, DMXL2, TMEM61, ADGRA1, CMTM6, PLCG2, ZNF180, FOXF2, HCRTR2, EIF5, TNFAIP3, HBB, GNAT2, KIAA1671, TNFRSF9, FTO, FLT4, STXBP5L, GPR156, EXT1, ODAD3, SLC7A10, BSND, ABCB6, GPR22, TAF4, PIK3CB, KNTC1, TCHHL1, RNF38, AGO2, BRD9, RORB, MSRB3, NF1, ANXA6, DEXI, MAPT, CBLL1, EPB41L5, PCCA, PDE8A, SUGCT, GABPB1, SLC22A7, CRADD, TBX4, WDR36, TTI1, KCNT2, COPZ1, CSMD3, BAG4, VPS13D, IGSF23, PGK2, TMEM117, CIITA, SNAP23, FAM171B, MYO1D, TARM1, FAM204A, AGMO, SYNGR3, AKAP9, IL5, HIGD1C, RAB28, SLC7A11, GHR, BTBD8, ATP8B4, ALDH1A2, NINL, CA1, MTG1, ARHGAP30, CRYBB2, CD44, GFI1, SLC26A4, HEATR5A, LPAR1, MITF, TPT1, GALK2, ZNF862, RABL3, DNAH2, TP53I3, ZNF746, CEP112, AK3, AMOTL2, KIF13B, KMT2A, USP34, GNPAT, ESPNL, LIN52, GATAD2B, RCL1, COPS2, DOCK9, CGGBP1, GTF2E1, KNDC1, FAR2, CDC37L1, FOXC1, TANGO6, XPO1, TUBD1, ADAMTS1, SMIM23, SOX2, GLI2, CCDC152, PAPPA2, ARHGAP15, DUS4L, COQ8B, L3MBTL3, MSI2, SLC12A7, NKD2, PI4KB, TRPM6, DTNA, RAD50, ERICH4, SF3A1, AQP2, XPO7, IRF2BP2, TLK2, PERP, RPAP2, BCL6, VPS13B, LRRC58, UBE2D3, THBD, LPP, TCF3, RPRD1B, MRAP2, ZFPM1, SLC22A14, ALOX15, GPX3, CCDC157, MTG2, RHOBTB1, TRIM24, RBFOX1, SPRN, ASTN2, CENPL, PKD1, HIP1, PTPN4, POU3F2, RERE, SP6, SELENOP, BTBD3, CRYL1, PROX1, GMDS, NPR2, TENM2, PGM1, FGFR1, MARK3, ACSL3, SPATA24
Column: 12864_2025_12281_MOESM1_ESM.xlsx-Table_S7-Unnamed_4

Genes (2169): GPR139, MYO5C, SULT1C2, VIT, FOXF2, SCD5, COL6A5, PRKCA, SSUH2, BNC2, GALNT18, CCDC186, FBXO4, ARL15, MRO, DISP2, RCL1, SLIT3, LARP4B, TNS3, HNRNPD, NAGK, TEX55, RBM33, SCN9A, CTTN, IDNK, NELL2, MYBL1, NALF1, CHST11, BRINP3, HDLBP, ANAPC10, GALK2, ELAVL2, TMEM215, DIP2B, BPTF, HNRNPA0, CCR4, CRISPLD1, MC2R, DIAPH3, NTM, ANKRD44, DMXL2, CDC42SE2, MTA3, DRC9, TPD52L3, MED12L, RYK, FGGY, TRMT61A, HMGXB4, SLC25A15, PRKCQ, PARP8, NOS2, TMEM154, PACRGL, CREBBP, PRTG, FMO4, ARFGEF3, HINT3, PDGFD, TGFB2, IL17D, FAM3C, LY86, IGF1, ABLIM3, MAP3K20, PDE8A, VAPA, FGF14, SERPINE2, ASCL2, MROH9, ATG5, RUBCN, CHMP4B, CNTN4, AMPD3, FAM13A, TMC2, MEOX2, BCHE, JAK1, CPEB4, CTDP1, HSPG2, PHOX2B, THBD, MPPED1, OGFRL1, ZNF445, RASL11B, TCF15, SMARCA4, COL28A1, FGD3, TRPM5, RRP1, ITGA2, PLBD1, SMAD3, NRG2, DCLK1, SLIT2, MKRN1, INSC, UNC80, ITGB1, LHFPL4, GABPB1, ARF6, RPS6KA2, ARHGAP24, NR2C2, AGPAT5, KIAA1671, CLOCK, PKIG, FZD10, PIK3C2G, KREMEN1, ATPSCKMT, GABRG1, NECTIN1, KDM5B, DOCK8, MMP16, OLA1, ABCG4, CAPN13, SLC41A2, PDE10A, UTRN, PTGR3, SCN4B, UGGT1, SLC2A12, HS3ST1, DPT, JCAD, ABCB5, FAS, SIN3B, UFM1, ANKRD55, TRRAP, GEMIN5, ST3GAL3, GAB2, B3GNT7, CCDC170, AP2A2, CXCL12, ATOH1, E2F7, UVRAG, PTPRF, SLC24A3, TMEM229B, INSR, PLA2G4A, MYOZ2, AGAP1, RTP5, EML1, ADCYAP1, FMN1, ASAP3, DUSP22, TSPAN8, SPP1, NETO2, USP54, SRRM1, KYAT3, GAS6, CNTNAP5, ANKRD17, DOK6, SCAF11, KIF14, PLAAT3, NME7, CDH3, CCDC88C, GNPAT, HLCS, XRCC4, MAML2, YOD1, RELL1, PCDH17, CFAP54, PTAR1, SLC46A1, ZMYND12, TSC2, SELP, RAB38, TESPA1, RP1L1, ADAMTS3, FAM20A, ARID2, RBMS2, SAP130, ALDH1A2, UMODL1, ACER1, NSMAF, KIF27, TMEM131L, NTNG1, NIN, FOXQ1, GORAB, GSN, RAPGEF4, PKP1, BLOC1S4, DTNBP1, DMC1, IL6R, RAB3C, FHIP2A, PSMC4, NR5A2, PAXIP1, PIK3R1, PKIB, CHD6, CHN2, RGS6, GHRL, SLC43A3, BORCS5, KLHL3, SRGAP2, RHOBTB2, ZDHHC14, ADGRL3, CEACAM19, EBF1, PDE1C, LRRC4, REV3L, SUSD4, LMO3, EDN3, PWWP2A, TEAD1, XPO6, LARP4, SDK1, SUCNR1, LIMA1, FADS2, TVP23B, RBFOX1, KLHL29, LRP8, FAM168A, CCL20, CYLC2, GKAP1, GPR55, CNTNAP2, PILRB, SNX27, LRRC7, KBTBD12, ARID1B, MKKS, CNTN5, VKORC1L1, CRISP1, FAM120B, PTPN1, EIF1B, LIN7C, FBN2, RERE, ITPR1, PCK1, SLC25A26, PRSS22, CYRIA, LYN, BDH2, POU2AF3, ABTB3, TOP2B, CCL24, CHCHD3, ZNF385B, VIM, DCLRE1A, ITGB6, WDR87, ARPC1A, TNN, LALBA, YTHDC1, SCAP, TRIM66, RALB, RNF150, CCDC171, EDNRB, SND1, SLCO2B1, ADAMTS18, ZNF521, SLC39A10, GALNT15, SEMA3E, SFMBT1, SMAP2, MYO5B, TDRD1, SNCAIP, PHLPP1, SSRP1, BMPR1B, MIGA1, ZPBP, MVB12B, MGST2, ANGPT1, TBCE, CDH23, GPR150, DOP1B, PARN, CELF4, DONSON, A1CF, PFKP, HRH4, FER1L5, RNF220, RIOK1, ANO6, YWHAZ, FOXO3, CAMSAP1, GFI1, ARNT2, IRF4, DYRK1A, ROBO2, RAD50, LRMDA, MYT1L, CSMD2, HBB, SPAG1, MAP4, CAMK2A, ACP7, RPAP2, AREL1, MAN2A1, PCDH15, CRACDL, DIO3, RYBP, KCNMA1, DPP6, ZMYND8, TMEM174, TLE3, GRID2, KLRG1, PAPSS1, EVL, SCUBE1, ASIC1, SIL1, SELENOS, GNG7, LRBA, ENPP1, CLCF1, IGSF3, NRXN1, TNFSF4, SMAD6, LDLRAD3, HIKESHI, CACNA1E, EIF4G3, CCSER2, EBF3, PPP2R3A, CRYBG1, DPYD, SWAP70, GPR61, AGMO, PTGR1, MPDZ, MCCC1, CHL1, CDH12, PAQR5, FOCAD, DLGAP2, DISP1, ADCY8, HAS1, FTO, FAM3B, GLDC, TGM3, BCL2, NCAPD3, CCDC60, DNAH11, USP15, EMX2, EMSY, LYRM1, DENND5A, CSPP1, SLC1A7, FKBP1B, EPHX4, UBR5, MYH10, CNOT1, CIMAP2, ZNRF3, PRUNE2, GATD3, MPZL1, ADCY3, KAT7, BSN, DSE, ADA, EFNA5, RCOR3, TMEM247, BBX, TUSC3, EIF3E, WDFY1, EPB41L1, SBDS, MTX3, ADCY9, ELF2, NRP2, UBE2D1, ZNF518A, SPAG9, FRMD6, MBD5, DSG2, FZD1, GRIK3, HRH2, PPM1H, POGZ, HECW1, SRP72, SLC22A1, SLC5A7, PTGIS, MARK3, KY, MTCL3, GRM8, MYRIP, GNG12, LARGE1, FYN, SHC4, TENM4, SULF2, SORBS2, NELL1, SDR42E1, CLIC6, ITK, EEF2, THY1, ME3, MET, COL8A1, PLPP3, LRRC38, SOCS1, BLNK, PTPN23, PTPRZ1, ZBTB16, LRRC4C, ABHD17C, ERG, INHBB, COL6A3, HSPB3, ZFYVE26, LINS1, RALYL, UBR4, ME1, LZTFL1, JARID2, HS3ST4, ROS1, TRIM72, GMDS, DNAH8, PDCD4, SQOR, PLPP7, COL5A1, RPL3, AMTN, MEIS1, NFIC, MSRB3, DCUN1D3, LRRCC1, ANGPT2, ATG2A, ARSJ, POLG, HACD2, NEUROG2, CAMK2D, TANK, CAV1, SERPINB1, TMEM38B, DPF3, TCF21, GPR132, ADAMTS16, EHF, AKNAD1, DIP2C, SLC6A6, LANCL2, MBOAT1, PAX1, MARCOL, DAAM2, PTTG1, MUC4, TRDN, TRMT11, DGKI, MUC7, HHIPL1, PLXNB1, SPSB1, GCC2, CCZ1, SLCO2A1, NRROS, TRAPPC8, TMEM40, NR2E1, GRIA2, IFT88, JDP2, ZMIZ1, SAAL1, PCLO, ARHGEF11, TMEM233, DNAH3, CTDSPL, MICOS10, PTPN4, VSTM4, ASIC2, ST8SIA4, APLP2, EXT1, SDCBP, ALPK2, ATG7, DPYSL5, PTPRM, BCAS2, SLC8A1, SOCS2, FNDC1, NLRP14, TLE1, GRK3, MSRA, TAPT1, RPH3A, LPP, NSG2, POPDC2, SH2D4A, XYLT1, APC, NOTCH2, CLRN3, TNFRSF1B, RGMB, RBFOX3, ZC3H7B, RHEB, TTC3, WNT8A, FAM81B, GUSB, BACE2, ADRB1, LIN9, GRM5, FZD7, NFKB1, GASK1A, LRRC49, EHD1, PRSS36, NR3C2, XYLB, CGA, FBXL7, CHST3, CTNNA3, DNAH5, SHQ1, IL33, VGLL2, GTSF1, IMMP2L, MX2, PHIP, KCNH5, IKZF1, HTT, ADCY2, VIPR1, GIMAP6, JAG1, AFG2A, MGAT1, ACOX3, RNF151, FBLN2, PLPPR4, CACHD1, PLEKHB1, HCAR2, MYO1D, BSX, SPMIP7, SEMA5A, METTL22, ANO1, GABRG3, ZGRF1, PIWIL4, ITPRID2, RSRP1, DCN, GMPS, CGRRF1, ETS2, PLCXD3, NR4A3, SLC4A7, SPIN1, EPHB1, KCNQ5, IL1R2, NOCT, YIPF4, HMGCL, BCKDHB, STX18, STRN, THUMPD2, FANCA, PLCB1, RAP1GDS1, MSGN1, FER, DOT1L, PLEKHF2, IGSF21, ARL8B, RNF43, CDK14, NCAPG2, FBP1, RSPO1, IFNE, CLEC16A, YAP1, IGF2BP2, FARS2, RSPO2, ABHD2, SMYD3, RASSF2, PPHLN1, ARL6IP6, SECISBP2L, HHIP, NRDC, TXNDC11, TBC1D7, IL7, HSD17B2, RBMS1, RGL1, ZNF385D, LEPR, NFAT5, GSG1, CD80, TOX3, SELENOF, ANKDD1A, PAPSS2, PRKCB, ST3GAL5, ARHGEF18, PARG, ARSB, SPINDOC, HRH1, RLBP1, MPPED2, F13A1, CPXM2, ATRN, ZNF831, LAMTOR5, PRKRIP1, NRCAM, SYT1, WWOX, ARHGEF5, MTHFD1L, DARS1, MTF1, KIAA1217, CD6, VWA3B, CP, ALOX5AP, PARVA, PRR29, PRNP, NPNT, SNN, SELENOK, PKIA, PDHA2, ZNF260, MED8, DDX17, PAIP2B, PTGFR, ENOX1, ALKBH3, FERMT1, ARHGEF3, SPHKAP, TANC1, MAP9, SLC25A17, IMPG1, C1QTNF3, OTOG, VWC2, GPR156, TTC23, PI15, GABRG2, EXD2, ESRRG, PFN2, BRINP1, GRAMD1B, SLC13A1, LRP4, NPFFR2, RORA, PTK2, PHACTR2, NAV3, NCMAP, RMND5A, BATF2, ADM, BATF, TNFAIP3, SORCS2, ADRA1B, DEGS2, WDCP, MYOM3, MAP2K6, RELA, TGFA, RNF141, PRELID2, GLIS3, SOCS5, DHCR24, MCM6, AKAP9, KCNH1, DUSP5, RHBDL2, INO80, TNRC6A, HDAC4, DYM, CFAP61, DNM3, DDX19A, PDE11A, HMCN1, ZNF618, LRIG1, FHL3, RBM47, PTPRS, FCHSD2, STK3, RNF152, LOXHD1, CMTM6, TBL1XR1, CBL, DPYS, TFEC, NKX2-3, SLC12A1, LRP11, PRKN, EGFR, WLS, MAPK6, NBAS, FGF18, UBE2D3, ZNF536, DOCK2, PPL, GRXCR1, CDK15, NOP58, SFMBT2, WIF1, MEIOB, CHD2, FOXO6, DDX1, CEBPA, TLK2, KRTAP5-4, POMGNT2, GALNTL5, ATP2C1, ADAMTS19, SRGN, FGF12, ARHGAP20, NEK7, GLI3, MB21D2, PCMTD1, OSBPL9, RIMS1, UBL3, AUTS2, SNX4, TBPL1, AP1G1, RNF17, LEF1, GTF2A1L, EEIG1, GATA3, RAB28, SLC44A3, RUNX2, NEK4, GAS7, TMEM87B, GRIP2, SERPINB7, ART4, SEMA6A, ABCC1, TARS1, RGS7BP, MED18, EDIL3, USP7, TLR2, RXFP2, TMC3, MECOM, TNFRSF8, ANK3, NUP210L, TOMM5, CAV2, ZNF148, PRRX1, ATAD1, CEP170B, ZNF213, FBXL4, PPFIA2, RNF2, CDK6, TCAIM, RNF213, NFASC, NTRK3, HMX3, LMBR1, ASS1, VIPR2, IL15, TICAM1, PVR, CACNA1D, TFPI, KCNQ1, SEM1, SHH, AMBRA1, LRRC58, ARID3B, CACNA2D2, INPP4A, KIAA1549L, CMTM4, VAV3, ANAPC1, FOXP1, MAPT, RNF130, RNF38, PTPRN2, FBXL17, KDM4A, SCLT1, RESP18, CWH43, LRRC1, ATP13A3, EGLN1, LRRK2, TOM1, TRIB2, RASGEF1A, DCHS2, TMEM117, APLF, ZNF23, FOXC1, MYF5, LARP7, NEDD4L, LIMS1, KIF16B, ATP2B2, CCDC7, ADGRB3, LTBP1, COL4A3, VPS13B, BPNT2, RGCC, CDKN3, PDE1B, SPTBN1, NT5DC4, FUT8, FGF3, BTBD6, MBNL1, PROKR1, SLC4A10, KIF15, SLC25A28, S100A11, SIX3, FARSB, PRDM10, TENT5C, ERGIC3, CTTNBP2, USH2A, LONP1, SGCZ, RNF175, GSTO2, COL4A1, FAF1, SP2, RPS27, HECTD4, PLS1, PPIL4, ATP8A1, SCTR, DLGAP1, HACL1, CACNA1B, NFIL3, PIK3CB, PARD3B, ORC4, QTMAN, CDH26, PHF2, STXBP5L, CDH8, TRPM3, LSM7, CCL26, CPA6, INPP4B, CRADD, NAB1, SRXN1, HEATR6, LRCH3, SH3TC2, WDR4, FGF19, SAMD13, EIF5, KLF4, TMEM8B, ADHFE1, TARBP1, PLCB4, ZNF671, CACUL1, SNX8, ATRNL1, RALY, DNAJC12, MAP4K3, SCARB1, UBE2E2, TRHR, MAP3K7CL, SPATA12, TENM2, FGF10, PAH, CLNK, DACH1, GLYAT, ATP10A, SNTB1, VWA5B1, COPS2, CRB2, FLT4, ASAH2, ZFAT, DENND2C, MAP3K1, LPCAT1, ACYP2, PDZK1, MAGI2, FKBP5, ELAPOR2, PPP1R13B, CCNJL, MANBA, CCR5, RCSD1, EPB41L5, SLC28A2, GRIK2, CXCR1, HTR7, FHOD3, RUFY3, ZBTB20, SLC28A1, HIBADH, EYA2, HCRTR2, CDH18, ZNF703, TMEM179, KIT, FOXD3, COQ2, STON2, MTMR14, KIF13A, DIS3L2, TTC12, AHI1, VAX1, WDFY4, MFHAS1, EDARADD, DICER1, CNTLN, MKX, CCN3, FILIP1, RRM2B, ZNF704, LMLN, MCTP2, ARPC2, TRIO, EPS15L1, SKOR1, KLHL42, F5, AMOTL2, IGF2BP3, RHCG, CACNA1A, IL5, SMIM23, GNAT3, TFRC, BTG1, VPS13D, MACO1, RPS6KA1, TBL3, DPH6, SAMHD1, LRP1B, NQO1, FAM117B, TTC29, PDE4D, ZNF236, SCFD1, GZMK, STX17, WHRN, TRIM24, SMOC2, TLR10, SORD, DPP9, PACRG, AUH, TAFA1, PID1, WDR20, ACOD1, TMEFF2, FAIM2, PCGF5, ADRA2A, CCDC81, PDE3A, SLC68A1, ANO2, NOX3, ACOXL, HCN1, SMARCC1, GNS, TBX4, GPATCH2, CSMD1, RIPK4, RBPMS, MAGOH, PLCE1, ELAVL4, LRRC3B, IARS1, SNX29, TCHH, ATP2B4, ZNF263, FAM110B, YAF2, PKD1, NUAK2, DCUN1D4, MYL9, ITGA9, PNLIPRP3, ZIM3, GAREM1, DOCK1, SINHCAF, SCN7A, RNPS1, NMNAT2, NARS2, CADM2, ASB7, IGSF5, KATNAL1, HOPX, PABPN1L, PRRG4, RSU1, ZMAT4, P2RY14, KIAA0040, LNX1, KAT6B, SH3BP2, PLEKHG1, SH3YL1, HS3ST5, ATP10D, TRAPPC9, MUC20, MKNK2, PGR, OSBPL10, OSBPL3, NANS, KDSR, RASSF6, RYR1, ACSS3, RNF144A, MSI2, DCUN1D5, CHSY1, NVL, KIAA1549, BOLL, SRD5A3, CD82, CC2D2B, USP40, SRP9, CAVIN4, ADGRG6, PPA2, LDB2, AMPD2, CILP, RASGRP1, TNP1, ITGAV, AGO2, SLC20A1, EXOC4, ANKS1B, GIPC2, TEX2, AIG1, DIO2, PKD1L3, ATP6V1C1, NCAM1, XKR4, GALNTL6, TMTC2, MRC2, FANCC, MGMT, TRPS1, GLT1D1, FRYL, SALL4, REPS1, B4GALNT3, ZNF827, PRL, CDKAL1, GPM6A, FRMD3, KIF12, KLF6, CABLES1, PDP1, MCUB, CACNA2D1, PPFIA1, MRPS28, MMP13, WDR7, SLC35D1, RANBP17, SCRT2, CTTNBP2NL, GAP43, CBFA2T3, LIF, RGS1, FGF9, CIT, LRP5, ZFP62, BICD2, PRICKLE1, HOMER1, JMY, EXD1, ALG14, ANKRD34C, ADD1, SOX6, ACVR1, ACVR2A, BBS7, TRPC1, MEF2C, ARHGAP19, POLQ, LIMCH1, FHIT, BTBD8, CPE, ADIPOQ, TFAP4, SLC26A4, SLITRK3, SHISA9, RASSF3, BFAR, CTNNB1, DDHD1, TOLLIP, ZFR2, ADORA1, FAM241B, TNFRSF9, RECK, THSD4, SNRPB2, DNAJC10, TRPA1, NGLY1, PLEKHH1, TLDC2, AMBP, FSTL4, TCOF1, ADAMTS5, DLL1, IRF1, ATP8B4, CBX7, B4GALT1, ADK, DYNC1I1, PRDM16, MCTP1, GOLGA5, POFUT2, SLC12A8, PRR16, PPAT, PNPLA1, RGS4, CELF2, PIK3R3, DYNC2I1, GPR22, SERPINB12, SLC24A4, NUPR2, EPC1, ARHGEF28, PRXL2A, USP24, DCC, SYNPO2, ARB2A, MANSC1, GRM7, ERN1, OGDH, STOM, MBD3, MEMO1, RPS6KA4, NPPC, IL1R1, ATP9B, LCA5L, ETV1, ATP12A, ACTN1, DHRS3, GPR37, IL12B, EDN1, KLF10, MELK, CXXC4, ZNF280D, ADAMTS17, TCF7L2, DDX4, PPM1K, PAG1, LRRC28, LAMA2, ESD, AGXT2, TACR1, CCDC93, MAPKAPK2, THRB, EXT2, CA13, ATP1B1, PPFIBP2, RNASET2, GABBR2, RIMKLA, DLGAP4, DISC1, MEGF9, PIK3C2A, FER1L6, SCGB2A2, LTBP2, KCTD15, CNR1, RCAN2, UBQLN1, HES1, NCOA7, SPOP, FBXL20, MPZL3, STX3, ALPL, MCPH1, RAPGEF5, TCN1, AGTPBP1, PLOD1, TRIM63, GPR6, ASAP2, PHACTR4, EVA1A, PRSS27, NDUFA10, ZDHHC19, TMIGD1, PRKCE, BPI, ABCG1, COTL1, ZSWIM6, SYNPO, NFRKB, SFSWAP, POU3F3, ANK1, CTDSPL2, MEGF10, LDLRAD4, NPAS3, PDCD2L, SLCO3A1, U2AF1, GPSM2, UACA, JAM2, HDGFL3, ADAM18, OPCML, SMAD1, GLDN, SHOX2, DENND2A, SPDL1, GDA, SLC22A13, ETV3L, FAM177B, RNF19A, CRYL1, PRSS35, PRKAG2, DNAJC6, MAF, GHR, BDP1, RBMS3, TBK1, ROR1, RASSF9, MYC, SLC10A7, EEPD1, NCOA3, GAB1, NUPR1, RAD51B, PLCG2, LRGUK, MFAP3L, RWDD2A, NDUFB6, IGSF23, PTPRK, NEDD1, AKAP6, IL21R, STARD3NL, SCEL, RPL35A, ATP2B1, ADARB2, CMIP, PPP1R1C, URB1, INSIG2, MAST2, LCT, NSG1, LARP1B, DDR2, ENTPD3, CAPN3, EPB41, SYT9, ABHD5, BICD1, NKX2-6, CDHR3, CCDC138, CDYL2, CCDC192, CACNB4, PCDH20, NEGR1, IMPA1, RFX5, PEX5, HPS1, SPG21, TRAK2, MRPS30, NOS1, SLC12A2, NR3C1, CUL9, DGAT2, CEBPG, PCOLCE2, SERPINB5, RRS1, SYT13, ZFHX3, HIGD1C, MACROD1, CLYBL, TGFBR3, COMMD7, BTBD3, PRDM13, ATP11A, GPC1, SCD, RALGAPA1, ARHGAP26, ADARB1, UGT2B7, FSTL1, RBPJ, ADAMTS20, ZNF662, GLS2, NR4A2, TSPYL6, THSD1, MRPL22, NTMT2, BEND7, CERS3, PTPRG, UNC5D, TBC1D8, NFATC2, PDCD6IP, CCDC25, TRPV1, SLC7A1, DOK5, C2CD2, PTEN, TP63, NFATC1, KCNIP4, TBC1D2, IRF2BP2, TMPRSS12, SYT14, SLAMF1, CLDN14, GATA6, SLC22A3, NEDD9, TAF1B, SLC25A37, TOPAZ1, EDEM3, SETBP1, PHACTR3, ZNF114, UBE2K, FRMD4B, MYLK, TTLL8, HADH, RPE, PPM1L, ENPP3, ENTPD4, FBXO11, TMEM18, XCL1, SVIL, CSRNP3, DPM2, TSPAN5, ODF1, ERI3, SUCLA2, CENPF, SOX21, ITIH2, SIK2, SLC35G1, NRTN, NOX4, TOP1, MON2, SLC15A4, RAP1B, OSR1, EMCN, RALBP1, ABRACL, WNT5A, CTSL, EYA1, SCAF8, KRAS, NTRK2, DOCK4, GABRA5, PPP1R1A, NRIP1, BAALC, SAMD12, FGFR1, ARID1A, CBLL1, NLRC5, KIAA0825, UBE2V2, GANC, EPG5, DEFB112, RNF13, NEK6, NLRP3, PLPP1, ZHX2, CEP120, ZBTB7C, SBF2, PTH, VXN, MYZAP, EDEM1, IGF1R, TSPEAR, COPG2, AQP10, ST3GAL2, ARHGAP15, PTBP3, CKB, LPO, ADAT2, SATB2, AFF1, MAGI1, AKAP12, NFKBIA, BOC, ARHGAP25, VWA8, ABL1, NPR2, SAMD4A, CNBD1, COL14A1, USP10, LPAR1, TTLL7, CDH2, RAD21, TXLNB, NSUN6, PDE3B, PRR9, GSK3B, SLC25A12, EVI5, CCDC178, TNIK, PPARGC1A, NFIA, EVA1C, CEP43, CYYR1, PIM1, ATP9A, MERTK, KCNH8, RFTN1, NAV2, PCCA, TMEM167A, SORBS1, PKP4, ETV6, MAP3K7, DUSP16, CPQ, MAP2, SKOR2, ACSL3, PAX3, PDLIM5, PPP3CA, LMNTD1, NCOR2, NKX3-1, EPB41L2, TAF4B, ATP8B2, KDM4B, TAMM41, CITED2, USP33, CXXC5, NQO2, AFDN, SLC6A1, FAM78B, BTBD1, SLC13A2, CINP, EBF2, PTPRC, KLHL14, DGKD, ELP6, HTR1B, ZNF483, LGI1, ERCC6L2, CNOT2, MGP, NIBAN1, GRID1, MRPL44, SGMS1, KCTD12, RIPOR3, RALGAPB, GM2A, RAMP3, ZCWPW1, BMP2K, CDKL4, LMX1B, MAPK10, MSC, TTLL5, ASRGL1, PRDM5, ECPAS, GRIP1, UBE2J1, SH2D6, ADTRP, SASH1, NDUFA2, INTU, SLC5A12, PEBP4, ADAMTS1, TSHZ2, IGHMBP2, PTPRT, SERTAD2, MCAM, FUS, REXO5, LRCH1, CD96, CACNA1C, SRL, TBX15, SCFD2, VPS26C, OSBPL11, MGLL, TMEM134, SLC25A46, CDH13, RNF145, EIF2AK4, AOPEP, CTCFL, MMP25, NXPE2, RARB, IL1B, RIMS2, NCKAP1L, HS3ST3A1, WDR27, HSPA12A, PTPRD, BICC1, LY6E, DTNA, QKI, CCDC126, TACR3, N4BP2, ALS2, MYSM1, ZNF407, FBN1, VOPP1, CRTAC1, PPBP, MTUS2, RUNX1T1, CNTRL, VCPIP1, DENND1A, CD8B, PEX5L, RIOK2, SNTG2, CEP112, ATP10B, VPS13C, INPP5A, TRIL, PLEKHM3, STK39, MOCOS, RUMY1, PLA2G4D, LEMD3, CTIF, PCNX2, IGFBP7, GLRA1, HORMAD2, UBASH3B, BTC, DEFB115, ARMH4, CADM1, KLF12, CHD9, TCF3, DMXL1, WDFY3, CELF6, KSR2, ACTR8, TNFSF18, TBC1D1, HMGCLL1, HECA, BMPR2, HECW2, ZFP69B, SNTB2, AGL, ARRDC4, PARP16, CCBE1, KLC3, KANSL3, CHST12, TCF4, USP12, HMGB1, ZEB2, ESR1, REEP3, CDKN2AIP, SPIDR, ZFP90, TP53BP1, CACNB2, E2F3, EML6, NKAIN3, TCHHL1, NYAP2, TJP1, SLC38A9, ANKH, SLC28A3, RPGRIP1L, HIP1, CX3CR1, CXCL13, PDZRN3, HELLS, TRERF1, MYH9, BMPER, SYNE1, IL23R, DLC1, ASB1, ITGAL, TREM1, CHST8, CFAP221, SLC7A11, TBX18, KCTD5, ARID5B, SEMA3C, ECE1, KCNJ3, PAPPA2, CCR9, ASTN2, PPP2R2A, PDSS2, PIGK, CRYGN, EDAR, SUSD1, DMRTB1, RPH3AL, AK4, RASAL2, SPINK9, SSPN, PCSK6, GASK1B, GABRB3, EFCAB6, LCP2, ARMC9, NDUFS4, CSN2, NOAZFP, R3HDM2, CNN3, TCERG1L, RNF4, FOXI2, EN1, ZNF404, APOH, SHISA3, BCL6, IKZF2, XPNPEP1, FSHR, PROKR2, ZBTB38, OSTM1, SF1, PPARG, TMEM135, VPS36, TMEM185B, IFNAR1, BCL11B, RERG, KAT6A, IGDCC3, SLX4IP, GLI2, RNASEH2B, CCDC73, MAGEL2, SELENBP1, LDLRAD2, RHBDD2, CERS6, SPIRE2, SCGB1A1, GABRA6, ZNF217, ENTPD7, ZBTB18, BCL11A, MACROD2, SPRY2, GRM1, B4GALT4, ZNF423, SLC6A9, DLEU7, PIK3CG, TACC2, CISD2, CAMKMT, PEPD, SARM1, SH3GL3, P2RX3, RIPPLY2, KCNU1, PBX1, ADGRD1, ZNF106, TAF4, LRRN2, GALNT9, FEM1A, NDN, PSAT1, CPM, ZNHIT6, USP25, COL1A2, PCGF3, EVX1, GPR171, COL15A1, COBLL1, ZNF648, TNK2, UBE2F, PPP2R5C, ANXA3, DNAJC27, RUNX3, SLC25A13, NCF4, ARPP21, SLC26A3, HMCN2, N4BP3, MKLN1, ADGRA1, EXOC6, AK8, ZMYND11, ROR2, RRP12, LMCD1, PLD5, ABCA3, TNFSF15, NT5E, FANCI, PLPP4, WIPF1, IFFO2, CPED1, SMG7, EFCAB11, SLC2A13, CEMIP, FANK1, IRX2, NGF, PGM2, RIPK1, MPZL2, GYS2, TECRL, ITGB3BP, WRNIP1, VPS50, LAMA4, COL27A1, BACH1, MITF, SLITRK6, ANTXR2, OLFM4, SRGAP1, SMYD1, CIITA, TSNARE1, FGF5, ITPRID1, SRFBP1, CDH19, DGKH, APOBEC3F, LRRD1, TNC, PARD3, DACT2, MCCC2, MAPKAP1, ARFGEF1, SOX11, MAD2L1, ADAMTSL1, ADAM12, ERC2, NKAIN2, STAM2, CD8A, SLC24A2, DIPK2A, CPLX2, FABP6, PRDM6, AKNA, PTPRB, USPL1, TMTC1, IL13, TAS2R41, PIM3, AZIN1, DAB1, EEIG2, GSC, SUGCT, SLC39A12, KCNJ4, FGFR2, ADCY5, MYO10, ERGIC1, SHANK2, TMPRSS4, RASGRP3, GRIK4
Column: 12864_2025_12281_MOESM1_ESM.xlsx-Table_S8-Unnamed_4

Paper: PMC12636215 (part 1 of 2)
